Paper: PMC6101942 (part 1 of 4)
Gene lists read by software from the paper's tables and supplementary files (Rummagene). Names were converted to human gene symbols, whatever the organism studied; row order is not kept.

Column: elife-35786-fig2-figsupp1-data1.xlsx-A-Unnamed_0
Caption: Raw data for Figure 2—figure supplement 1
Genes (8): MSX1, NANOG, PAX3, PLXNA2, SNAI1, SNAI2, SOX9, ZIC3

Column: elife-35786-supp5.xlsx-Sheet1-Unnamed_3
Caption: was calculated using GraphPad Prism (GraphPad Software Inc, USA). Primer sequences are shown in **Supplementary file 5**  List of primers
Genes (31): ASCL1, CDX2, DBH, DMBX1, ETS1, FGF8, GAPDH, GATA2, GATA3, HES6, HOXB1, HOXB2, HOXB4, HOXB5, HOXC8, HOXC9, MSX1, NANOG, NKX1-2, OTX2, PAX3, PHOX2B, POU5F1, SNAI1, SOX1, SOX2, SOX8, SOX9, TBXT, TH, ZIC3

Column: elife-35786-supp2.xlsx-ANC_VS_ES_2FOLD-Unnamed_2
Caption: NC/border (MSX1/2, PAX3/7)- and ‘late’ NC (SOX10, SNAI1/2)-associated transcription factors (Figure 4—figure supplement 1B,C, **Supplementary file 2**)  List of genes upregulated in different NC populations and GO enrichment analysis
Genes (1299): A2M, ABCA5, ABCC4, ABHD17A, ABHD6, ABI2, ABL2, ABR, ACKR3, ACSF2, ACTA2, ACYP2, ADAM12, ADAM17, ADAMTS1, ADAMTS4, ADAMTS6, ADAMTS9, ADGRA2, ADGRA3, ADGRG1, ADGRL3, ADPRM, AFMID, AGAP1, AGAP4, AGBL4, AGO3, AGO4, AGPAT4, AHDC1, AIP, AKR1C1, AKR1C2, AKT1, ALG9, ALX1, AMIGO2, AMOTL1, ANAPC13, ANGPTL2, ANKRD1, ANKRD36, ANKRD36B, ANKRD36C, ANKRD66, ANP32B, ANXA1, ANXA2, AP1M1, AP4B1, APBA2, APBB1, APBB2, APMAP, APOD, ARAP1, ARFGAP3, ARHGAP31, ARHGAP6, ARHGDIB, ARHGEF11, ARHGEF17, ARHGEF2, ARHGEF25, ARID3A, ARID5B, ARK2C, ARL2BP, ARL6IP5, ARMCX3, ARMCX6, ARMH4, ARPC1A, ARRB1, ARRDC3, ASB8, ASIC3, ASXL1, ATAT1, ATF6, ATG4A, ATN1, ATOSB, ATP11A, ATP1A2, ATP1A4, ATP1B2, ATP2B1, ATP2B4, ATP5MJ, ATP7A, ATP9A, ATP9B, ATRN, ATRNL1, ATXN1L, AXIN2, AZIN2, B3GAT3, B4GALT3, BACE1, BACH2, BAG3, BAIAP2, BAZ2A, BBS1, BBS2, BBS5, BBX, BCAR3, BCHE, BCL2L2, BCL6, BCL7A, BCL9, BCORL1, BGN, BICD2, BLMH, BMP2, BMP4, BMP5, BOC, BORCS7, BRD2, BTBD3, BTG2, BTG3, BZW2, C15orf61, C16orf46, C19orf44, C1QTNF4, C1QTNF6, C1orf21, C1orf50, C1orf54, C5orf24, CA14, CAB39L, CACNB3, CADM1, CADM4, CALCOCO1, CALML4, CAMK2D, CAMK2N1, CAMSAP2, CAMTA2, CAPN2, CAPN7, CARD8, CASD1, CASP2, CAVIN4, CBFA2T2, CBFB, CBX4, CC2D1B, CC2D2A, CCDC136, CCDC160, CCDC167, CCDC3, CCDC33, CCDC50, CCDC8, CCDC92, CCND1, CCNG2, CCNL1, CCNL2, CCNT1, CCSER1, CD200, CD248, CD47, CD63, CD68, CD79B, CD99, CD99L2, CDC14A, CDC42EP1, CDC42SE1, CDH11, CDH6, CDK19, CDK2, CDK5R1, CDK5RAP3, CDKN1A, CDON, CELF2, CELSR2, CEP85L, CERCAM, CHAD, CHMP3, CHST3, CIBAR1, CIRBP, CISH, CITED2, CIZ1, CKAP4, CLCN2, CLCN5, CLCN6, CLIC1, CLIP3, CLIP4, CLK3, CLMN, CLPB, CLSTN1, CLXN, CMKLR1, CMTM3, CMTM5, CMTM7, CNKSR3, CNP, CNRIP1, CNTFR, CNTNAP1, CNTNAP3, COG1, COL11A1, COL11A2, COL1A2, COL2A1, COL4A5, COL5A1, COL9A1, COLEC12, COLGALT2, COMMD6, COPA, CORO1C, CORO2B, COX7A2L, CPE, CPNE2, CPS1, CPXM1, CRABP2, CRB2, CREB3L2, CREBBP, CREM, CRTAP, CRTC3, CS, CSF1, CSRNP2, CSTPP1, CTDNEP1, CTDSP1, CTDSPL, CTSB, CTSZ, CUEDC1, CUL7, CXCR4, CXXC4, CYB5R1, CYP27C1, CYRIA, DAAM2, DAB2, DAB2IP, DACT1, DAP, DAZAP2, DCAF10, DCAF12, DCAF16, DCAF5, DCAKD, DCC, DCHS1, DCLK2, DCLRE1B, DCTN2, DCTN3, DCX, DDHD2, DENND2B, DENND4A, DENND5A, DERA, DET1, DIP2A, DIP2B, DIP2C, DLC1, DLG4, DLGAP1, DLGAP4, DLK1, DLX1, DLX3, DMD, DMPK, DMXL2, DNAAF9, DNAH2, DNAJC1, DNAJC12, DNAJC27, DNM1, DNM3, DOC2B, DOCK10, DOT1L, DPH5, DPY19L2, DRAM2, DRD2, DRG2, DRP2, DTX4, DUSP1, DUSP4, DUSP7, DYM, DYNC2LI1, DYNLL2, DYRK2, DYRK4, DZIP1L, EBF1, EBF2, EDA2R, EDNRA, EEF1AKMT3, EFNA2, EFNA5, EFNB1, EFNB3, EFS, EGR1, EGR3, EIF3F, EIF3L, EIF4ENIF1, ELF1, ELFN1, ELK4, ELOVL2, ELP3, ELP5, EMCN, EMP3, ENC1, ENOX1, ENPEP, ENPP2, EPB41, EPHA2, EPHX2, EPOP, EPS15, EPS8, ERBB3, ERCC1, ERF, ERGIC3, ERLIN1, ERP27, ETFA, ETS1, EYA1, EYA4, FABP7, FAF1, FAM110A, FAM110B, FAM13C, FAM156A, FAM168A, FAM168B, FAM171A1, FAM193A, FAM216A, FAM53B, FAM89B, FANCC, FAXDC2, FBLN1, FBLN7, FBN2, FBRS, FBXL14, FBXL20, FBXO10, FBXO17, FBXO7, FBXW8, FEZ1, FGD1, FGD4, FGD5, FGFBP3, FHL1, FHL3, FIGN, FIGNL2, FJX1, FKBP10, FKBP15, FKBP7, FKBP9, FLRT1, FLRT3, FMNL3, FNBP1, FNDC3A, FNDC5, FNIP1, FOXN2, FOXS1, FRMD3, FRMD4A, FRMD4B, FRZB, FSD1L, FUNDC2, FUT8, FXR2, FYN, FZD1, FZD2, GAB1, GAB2, GABARAP, GABRG3, GADD45A, GAL3ST1, GAL3ST4, GALC, GAS1, GAS7, GATAD2B, GBF1, GDF10, GDF11, GDI1, GFRA1, GFRA2, GFRA3, GGT7, GIT1, GJC3, GLI3, GLS, GLUD1, GLUD2, GLUL, GMFG, GNB4, GNG11, GNG2, GNG7, GNS, GPATCH11, GPHN, GPR107, GPR137B, GPR157, GPR19, GPSM3, GREB1, GREB1L, GRINA, GRK5, GRM2, GSDMB, GSK3B, GSN, GSTM1, GSTM2, GSTM3, GSTM4, GSTM5, GSTO1, GTF2B, GTF2H4, GYPC, HAPLN1, HAS2, HDAC6, HDAC9, HERPUD1, HES1, HEXA, HEY1, HGF, HGSNAT, HHAT, HHIP, HIC2, HIGD2A, HMBOX1, HMCN1, HMGXB3, HNMT, HOOK3, HSD17B11, HSF1, HSF2, HSPG2, HUNK, HYCC2, ICAM1, ID3, IDH2, IER5, IFFO1, IFI16, IFI27L2, IFI6, IFT172, IFT46, IGDCC3, IGF2, IGFBP5, IGIP, IKZF4, IL10RB, IL2RB, IL6ST, INIP, INKA1, INPP1, INPP5F, INPPL1, INSC, INTS12, INTS15, INTS9, IRF9, IRS2, IRX3, ISLR, ITFG2, ITGA4, ITGA5, ITGA8, ITGA9, ITPRID2, ITPRIPL1, JAG1, JAGN1, JAM3, JOSD1, KANK1, KANK4, KANSL3, KAT2B, KAT6A, KAZN, KCNE1, KCNIP1, KCNJ5, KCTD1, KDELR2, KDELR3, KDM2A, KDM6B, KIAA0586, KIAA1328, KIF16B, KIFAP3, KIRREL1, KLF3, KLHDC8B, KMT5A, KPNA1, KRABD4, KRTAP21-1, LALBA, LAMA1, LAMA4, LAMB1, LAMTOR5, LAPTM5, LDAH, LDB1, LDLRAD3, LEF1, LETMD1, LGALS1, LGI4, LHFPL6, LIG3, LIPH, LITAF, LIX1L, LMBR1L, LMF1, LMNA, LMO4, LNPEP, LNPK, LONP2, LOXL1, LPAR4, LPAR6, LPCAT4, LRCH1, LRFN5, LRIG3, LRP12, LRP2, LRP4, LRP5, LRRC27, LRRC28, LRRC37B, LRRC41, LRRC4B, LRRC4C, LSAMP, LSM11, LSM2, LUC7L, LYST, LZIC, M6PR, MACO1, MAGED1, MAGED2, MAGEH1, MAML2, MAML3, MAN2B1, MAP1A, MAP2, MAP2K5, MAP3K1, MAP3K11, MAP3K12, MAP3K13, MAP4K4, MAPK10, MAPK4, MAPKAPK2, MARK4, MARVELD1, MAX, MBD5, MBD6, MBNL2, MBNL3, MEAF6, MED12, MED13L, MEF2C, MEGF9, MEIS2, MEIS3, MEMO1, METRN, MEX3A, MEX3B, MFSD11, MGLL, MICAL1, MICAL3, MICU1, MIMS2, MLLT11, MLLT6, MLX, MMP14, MMP16, MMP2, MMP28, MN1, MOB3A, MOK, MORC3, MORN4, MPG, MPRIP, MPV17, MPZ, MRC2, MSI1, MSL1, MSX2, MTCL2, MTFR1L, MTMR3, MTMR4, MTSS2, MUSTN1, MVB12B, MXI1, MYBL1, MYCN, MYO7A, MYOF, MYOM1, NAALAD2, NAIP, NAP1L5, NAPEPLD, NAV3, NBPF1, NBPF10, NBPF11, NBPF12, NBPF14, NBPF15, NBPF19, NBPF20, NBPF26, NBPF8, NBPF9, NCALD, NCAM1, NCOA6, NDEL1, NEK6, NEO1, NETO2, NEU1, NEUROD4, NFATC3, NFIC, NFRKB, NGFR, NHLH1, NIBAN2, NID1, NID2, NIN, NISCH, NKD1, NLGN3, NMNAT1, NNT, NOG, NOL4L, NOS3, NOTCH2, NPAS2, NPC1, NPL, NPR3, NPTX2, NQO1, NR2F1, NR2F2, NR4A1, NRCAM, NRIP1, NRM, NRP1, NRP2, NRSN2, NSUN4, NTAQ1, NTF3, NUDT4, NUMA1, OAF, ODF2, OGT, OLFM3, OSTN, OVGP1, OXA1L, P3H1, PACC1, PACSIN2, PADI2, PAK2, PALM2AKAP2, PARP6, PARVA, PAX3, PAX7, PCBP4, PCDH10, PCDH17, PCDH18, PCDH7, PCDH9, PCDHB15, PCDHB16, PCDHB5, PCDHB6, PCED1A, PCIF1, PCOLCE2, PDCD7, PDE10A, PDE1B, PDE4D, PDGFRA, PDGFRB, PDYN, PDZRN3, PEAR1, PEG10, PELI2, PEX11B, PFDN5, PFKM, PFN2, PGAP1, PGBD4, PHC3, PHF2, PHF21A, PHF8, PI4KA, PI4KB, PIAS1, PIGU, PIGX, PIK3IP1, PIK3R1, PIK3R3, PIP4K2B, PJA1, PKDCC, PKNOX2, PLA2G2F, PLA2G4A, PLAT, PLCB4, PLIN2, PLK2, PLOD1, PLOD3, PLP1, PLXNA2, PLXNA3, PLXND1, PMEL, PMM1, PMP22, PNRC1, POLDIP3, POLH, POLR1C, POLR1E, POLR3D, POMGNT1, POTEE, POTEF, POTEI, PPFIBP1, PPIH, PPM1D, PPP1R18, PPP1R1A, PPP1R3E, PPP1R9B, PPP3CC, PRCP, PRDM1, PRELP, PREX1, PRICKLE2, PRKCA, PRKCD, PRKCE, PRKCSH, PRKD1, PRKN, PRKRIP1, PRMT2, PROS1, PROX1, PRR3, PRR5L, PRTG, PRXL2C, PTCH1, PTCHD4, PTDSS1, PTEN, PTGIS, PTPN1, PTPN21, PTPRJ, PTPRM, PTRHD1, PUDP, PXDC1, PYGO1, PZP, QPRT, R3HDM2, RAB14, RAB5C, RAB7B, RAD52, RAD54L2, RADX, RAI1, RALB, RALGDS, RANBP17, RAP1GDS1, RARA, RASA3, RASA4, RASL12, RBFOX2, RBM23, RBM5, RBMS2, RCBTB2, RCN1, RCOR1, RCOR2, RCOR3, RELL1, RELN, RENBP, REV3L, RFTN2, RFX3, RFX4, RFXANK, RGL1, RGL2, RGS10, RGS16, RGS3, RHBDD2, RHOB, RHOBTB2, RHOBTB3, RHOC, RHOJ, RHOU, RIC8B, RILPL1, RIN2, RIN3, RIPOR1, RLBP1, RNF130, RNF144A, RNF149, RNF216, RNF24, RNF43, ROBO1, ROPN1B, ROR2, RP9, RPL21, RPL27, RPL9, RPRD1B, RPS19, RPS6KA5, RUBCNL, RUFY1, RUFY2, RUSC2, RUSF1, RXRB, RXRG, RXYLT1, S100B, S1PR2, SAMD14, SASH1, SATB1, SCAF4, SCAMP3, SCARA3, SCARB2, SCMH1, SCML1, SCN4B, SCRG1, SCRN2, SCRN3, SCUBE3, SDC3, SDK2, SEC22B, SEC24C, SEC31A, SEC31B, SELENBP1, SEMA4C, SERPINB9, SERTAD2, SESN3, SETD7, SFMBT2, SGSM2, SH3KBP1, SH3PXD2A, SHC1, SHF, SHISA4, SIDT2, SIK2, SIK3, SIL1, SIRPA, SIRT2, SKIDA1, SLC10A7, SLC16A4, SLC16A7, SLC18B1, SLC1A6, SLC25A20, SLC25A37, SLC25A51, SLC25A6, SLC29A4, SLC30A4, SLC35D2, SLC35D4, SLC35E1, SLC35F1, SLC35F2, SLC44A2, SLC60A2, SLC6A16, SLC7A10, SLC8A2, SLC8A3, SLC9B2, SLFN5, SLIT3, SLITRK1, SLITRK5, SMAD3, SMAGP, SMAP2, SMDT1, SMIM24, SMN1, SMOC1, SMOX, SMPD1, SMTN, SMURF1, SMYD2, SNAI1, SNAI2, SNAPC3, SNX12, SNX30, SNX32, SOAT1, SOBP, SORCS1, SOX10, SOX11, SOX5, SOX9, SP2, SPATA31A1, SPATA31A6, SPATA31C1, SPATA31C2, SPHK1, SPON1, SPPL3, SPRED2, SPSB4, SRC, SRGAP2, SRGAP2B, SRGAP2C, SRGAP3, SRPRB, SRRD, SRSF12, SSBP2, SSBP4, SSC4D, SSH2, SSR2, SSR4, SSUH2, ST3GAL5, ST3GAL6, ST8SIA2, STARD3NL, STARD5, STARD9, STAT4, STK38, STK40, STRA6, STX12, SUCLG1, SUFU, SULT1C4, SUSD1, SUSD6, SYNGR1, SYS1, TACC1, TAGLN3, TAMALIN, TANC2, TBC1D12, TBC1D20, TBC1D25, TBC1D3, TBC1D3G, TBC1D9, TBL1X, TBL2, TBX2, TBX3, TBXAS1, TCAF1, TCF25, TCF7L2, TCHP, TEF, TENM4, TERF2IP, TET2, TFAP2A, TFAP2B, TFAP2C, TGFBR3, THBS3, THRA, TIAM1, TIMP1, TIMP3, TLE3, TM9SF4, TMED3, TMED4, TMEM101, TMEM106A, TMEM109, TMEM120A, TMEM132C, TMEM164, TMEM168, TMEM169, TMEM209, TMEM214, TMEM231, TMEM263, TMEM31, TMEM38B, TMEM39A, TMEM39B, TMEM53, TMEM91, TMEM97, TMEM98, TMLHE, TMOD2, TNFAIP3, TNFRSF10D, TNFRSF19, TNFSF4, TNNI3K, TNS2, TNS3, TOB1, TOM1L2, TOX3, TP53I11, TPM2, TPP1, TRAF3, TRAF5, TRAF6, TRIL, TRIM16, TRIM73, TRIM9, TRIO, TRO, TRPS1, TRPV4, TSC22D2, TSPAN14, TSPAN18, TSPAN3, TSPAN31, TSPYL2, TTC17, TTC23, TTC28, TTC3, TTLL3, TTYH1, TTYH2, TUBGCP4, TWIST1, TWSG1, TXN2, TXNDC11, TXNIP, TYMS, UBE2D4, UBE2E3, UBE2R2, UBL3, UBQLN4, UFC1, UGT2B7, UHRF1, UNC5C, UNK, USE1, USP21, USP3, USP30, USP36, USP4, USP42, UXS1, VANGL2, VASH1, VEZF1, VGLL1, VGLL4, VIM, VPS11, VPS26B, VPS28, VPS37B, VPS54, VWCE, WASHC1, WDR37, WDR5B, WDR86, WLS, WNT5A, WSB1, WWTR1, XPA, YAF2, YJU2B, ZBED4, ZBTB10, ZBTB16, ZBTB7C, ZC3H12C, ZC3H8, ZCCHC17, ZCCHC24, ZEB1, ZEB2, ZFAND2A, ZFAND2B, ZFAND3, ZFHX3, ZFHX4, ZFP30, ZFP36, ZFP36L1, ZHX3, ZKSCAN1, ZMAT3, ZMIZ1, ZNF148, ZNF266, ZNF276, ZNF280A, ZNF286A, ZNF343, ZNF362, ZNF385A, ZNF410, ZNF436, ZNF438, ZNF516, ZNF521, ZNF526, ZNF558, ZNF618, ZNF641, ZNF652, ZNF70, ZNF777, ZNF800, ZSWIM6

Column: elife-35786-supp2.xlsx-ANC_UNIQUE_VS_ES-FRMD3
Genes (124): AFMID, AHDC1, ANKRD66, APBB2, ARMH4, ATP1A4, ATRN, ATXN1L, BCL9, CCDC136, CDC14A, CKAP4, CLSTN1, CMKLR1, CNTNAP1, COL9A1, COPA, CSRNP2, DCAF16, DLX1, DNAH2, DOC2B, DRG2, DUSP7, ELP5, EPB41, EPOP, FAM13C, FAM171A1, FEZ1, FOXS1, FUT8, GABRG3, GAL3ST1, GALC, GPSM3, GRM2, GSDMB, GSTM1, GSTM5, GTF2H4, HGF, IGIP, ITPRIPL1, KANK1, KAZN, KCNJ5, KDM2A, LALBA, LIG3, LIPH, LMNA, LRP5, MEX3A, MICAL1, MMP28, NIBAN2, NPAS2, NSUN4, OVGP1, PADI2, PCDH10, PCDHB16, PCOLCE2, PIK3IP1, PLOD1, PMM1, POLR1C, POMGNT1, PPIH, PPP1R1A, PRR5L, PRXL2C, PTDSS1, PTGIS, RASL12, RGL2, RLBP1, RNF216, RNF43, RPS19, RPS6KA5, SAMD14, SCAF4, SCAMP3, SCARB2, SHC1, SLC16A7, SLC18B1, SLC1A6, SLC25A6, SLC35E1, SLC8A2, SMIM24, SPATA31A1, SPATA31A6, SRRD, SSC4D, SSR2, TACC1, TBC1D3, TBL1X, TCF7L2, TM9SF4, TMED3, TMEM106A, TMEM53, TMEM91, TNNI3K, TPP1, TRAF5, TRAF6, TRPS1, TSPAN31, UGT2B7, USP36, UXS1, VANGL2, VGLL1, ZCCHC17, ZNF280A, ZNF362, ZNF641, ZNF652

Column: elife-35786-supp2.xlsx-RA_VS_ES_2FOLD-Unnamed_2
Genes (1600): A2M, ABCA1, ABCA5, ABCA6, ABCA9, ABCC4, ABCD2, ABHD10, ABHD16A, ABI2, ABL1, ABL2, ABTB2, ACAP2, ACKR3, ACSL3, ACSS1, ACTA2, ACVRL1, ACYP2, ADAM12, ADAM17, ADAM9, ADAMTS1, ADAMTS20, ADAMTS3, ADAMTS6, ADAMTS9, ADGRA2, ADGRA3, ADGRB3, ADGRL2, ADPRM, AFAP1, AFF2, AFF3, AGO3, AGO4, AGPAT4, AHCYL1, AHI1, AIP, AKR1C1, AKR1C2, ALG9, ALOX12, ALS2CL, ALX1, ALX3, ALX4, AMIGO2, AMOTL1, ANAPC13, ANKDD1A, ANKH, ANKRD1, ANKRD36, ANKRD36C, ANP32B, ANXA1, AP1M1, APAF1, APBA2, APBB1, ARAP1, ARCN1, ARFGAP3, ARHGAP11B, ARHGAP19, ARHGAP20, ARHGAP28, ARHGAP29, ARHGAP32, ARHGAP5, ARHGDIB, ARHGEF11, ARHGEF12, ARHGEF17, ARHGEF2, ARHGEF3, ARID1A, ARID3A, ARID5B, ARK2C, ARL2BP, ARL6IP1, ARL6IP5, ARMCX3, ARPC1A, ARPC1B, ARRB1, ARRDC3, ASB1, ASB3, ASB8, ASCL1, ASIC1, ASXL1, ATAD1, ATAT1, ATF2, ATF3, ATF6, ATG12, ATG2B, ATM, ATN1, ATOH8, ATOSB, ATP1A2, ATP2B1, ATP2B4, ATP5MJ, ATRNL1, ATXN2, AXIN2, AZIN2, BACE1, BACH1, BACH2, BAG3, BAG6, BAHCC1, BAIAP2, BAZ2A, BBS2, BBS5, BBX, BCAR3, BCHE, BCL2L13, BCL2L2, BCL6, BCL6B, BCL7A, BCORL1, BDKRB1, BDKRB2, BGN, BICD2, BLMH, BMP1, BMP2, BMP4, BMP5, BMPR1B, BNIP1, BOC, BRD2, BRD4, BSDC1, BTBD3, BTG2, BTG3, BTN2A1, BZW2, C15orf61, C19orf44, C1QTNF4, C1QTNF6, C3orf52, C5orf24, CAB39L, CACNB3, CADM1, CALML4, CAMK2D, CAMK2N1, CAMTA2, CAPN7, CARD8, CASD1, CBFA2T2, CBFB, CC2D2A, CCDC126, CCDC160, CCDC167, CCDC3, CCDC50, CCDC60, CCDC81, CCDC85C, CCDC88C, CCDC9, CCDC92, CCL2, CCND1, CCNDBP1, CCNG2, CCNL1, CCNT1, CCSER1, CD200, CD248, CD38, CD47, CD52, CD68, CD79B, CD99, CD99L2, CDADC1, CDC42EP1, CDC42EP4, CDC42SE1, CDCA3, CDCA8, CDH11, CDH18, CDH24, CDH6, CDK1, CDK17, CDK19, CDK2, CDK5R1, CDK5RAP3, CDK6, CDKN1A, CDKN1B, CDKN1C, CDKN2AIP, CDKN2C, CDKN2D, CDON, CEBPD, CELF2, CENPL, CENPW, CEP44, CEP57L1, CEP85L, CEP97, CEPT1, CERS6, CFL2, CGA, CHD4, CHD7, CHD9, CHI3L2, CHIC2, CHRNB4, CHST11, CHST15, CHST3, CIBAR1, CILK1, CIPC, CISH, CITED1, CITED2, CIZ1, CKAP2L, CLASP1, CLCN3, CLCN5, CLCN6, CLEC1A, CLIC1, CLIP1, CLIP4, CLK1, CLK3, CLK4, CLPB, CLSTN2, CLXN, CMPK1, CMTM3, CMTM5, CMTM7, CNEP1R1, CNKSR3, CNN3, CNNM4, CNRIP1, CNTFR, CNTN4, CNTNAP3, CNTNAP3B, COBLL1, COG1, COL11A1, COL11A2, COL1A2, COL25A1, COL2A1, COL4A2, COL4A5, COLEC12, COPB1, COPS4, CORO1C, COTL1, COX7A2L, CPE, CPEB2, CPED1, CPS1, CPXM1, CRABP2, CRACD, CREB3L2, CREB5, CREBRF, CREM, CRLF1, CRTAP, CRTC2, CRTC3, CSAD, CSF1, CSRNP1, CSRP1, CTDNEP1, CTDSPL, CTDSPL2, CTSB, CTSK, CUEDC1, CUL4B, CUL7, CWC15, CWC25, CXCR4, CXorf38, CYFIP1, CYP1A1, CYP24A1, CYP26A1, CYRIA, CYTH3, DAB2, DAB2IP, DACT1, DACT3, DAP3, DCAF10, DCAF12, DCAKD, DCHS1, DCLK2, DCLRE1B, DCP1A, DCTN3, DDAH2, DDHD2, DDIT3, DDR2, DENND5A, DENND5B, DENND6A, DERA, DIP2A, DIP2B, DIP2C, DIXDC1, DLC1, DLG4, DLGAP1, DLGAP4, DLK1, DLX3, DMD, DMXL2, DNAJB4, DNAJC1, DNAJC12, DNAJC27, DNM1, DOCK10, DOCK11, DOT1L, DPH5, DPY19L2, DPY19L4, DPYD, DR1, DRAM2, DRP2, DSCAML1, DTNB, DTX4, DUSP1, DUSP10, DUSP15, DUSP16, DUSP4, DUSP8, DYM, DYRK1A, DYRK2, DYRK4, DYSF, DZIP1L, EBF1, EDA2R, EDN1, EDNRA, EEF1AKMT3, EFNA2, EFNA5, EFNB1, EGR1, EID3, EIF3L, ELF1, ELF4, ELK3, ELK4, ELOVL2, ELOVL6, ELP3, EMCN, EMILIN1, EML3, EML4, EMX2, ENC1, ENPP2, EPC1, EPHA2, EPHB3, EPHX2, EPM2AIP1, EPS15, ERBB3, ERG, ERGIC3, ERLIN1, ERP27, ESD, ETFA, ETS1, ETS2, ETV3, EVA1B, EVL, EXT2, EXTL2, EYA1, EYA3, EYA4, EZH1, FABP5, FABP7, FAF1, FAM107B, FAM110B, FAM168A, FAM174A, FAM193A, FAM204A, FAM216A, FAM53B, FAM78B, FAM8A1, FANCB, FANCC, FANK1, FAP, FAS, FASN, FAXDC2, FBLN1, FBLN2, FBN1, FBN2, FBRS, FBXL14, FBXL20, FBXO11, FBXO17, FBXO34, FBXO7, FBXO8, FCGR2A, FCHSD2, FGD4, FGD5, FHL1, FHL3, FIGN, FIGNL2, FILIP1L, FKBP10, FKBP14, FKBP7, FKBP9, FLI1, FLRT1, FLRT3, FMNL3, FNBP1, FNDC3A, FNDC5, FNIP1, FOXC1, FOXC2, FOXK1, FOXN2, FOXO3, FRMD4A, FRMD4B, FRMD6, FRZB, FSD1L, FST, FTL, FUBP1, FUNDC2, FXYD1, FYTTD1, FZR1, GAB2, GABRB2, GAD1, GADD45A, GALK2, GALNT11, GAPVD1, GARRE1, GAS1, GAS2L3, GAS7, GASK1B, GATAD2B, GBE1, GBF1, GDF11, GDF15, GDI1, GDPD5, GFRA1, GFRA2, GFRA3, GH1, GHR, GID4, GIPC3, GJC1, GLDN, GLI3, GLIS2, GLRA2, GLS, GLUD1, GLUD2, GLUL, GMFG, GNAI1, GNB4, GNG11, GNG2, GNG7, GOLGA2, GON4L, GPAM, GPATCH11, GPC5, GPC6, GPCPD1, GPHN, GPR107, GPR137B, GPR157, GPR161, GPR19, GPR52, GPR75-ASB3, GREB1, GREB1L, GRIA2, GRK5, GSE1, GSK3B, GSN, GSTO1, GTF2B, GTF2F1, GTF2IRD1, GUSB, GXYLT1, GXYLT2, GYPC, H1-0, H1-10, H1-2, H1-3, H2AZ2, HAPLN1, HAS2, HCAR1, HDAC6, HDIP1, HEG1, HERPUD1, HEYL, HGSNAT, HHAT, HHIP, HIC2, HINT3, HIP1, HIPK2, HIVEP1, HIVEP3, HLA-E, HMBOX1, HMCN1, HMGA2, HMGB2, HMGXB3, HNMT, HOOK3, HOXA1, HOXA2, HOXB1, HOXB2, HP1BP3, HPCAL1, HPS4, HS2ST1, HSD17B11, HSF2, HSPA13, HSPG2, HUNK, HYCC2, ICAM1, IDH2, IER5, IER5L, IFFO1, IFFO2, IFI16, IFI27L2, IFIT3, IFT172, IFT20, IFT46, IGDCC3, IGF2, IGFBP4, IL10RA, IL16, IL17RD, IL2RB, IL6ST, IMPDH2, INCENP, ING5, INIP, INKA1, INPP1, INPP5B, INPP5F, INSC, INSIG1, INTS12, IPMK, IRAK2, IRF2BP2, IRF2BPL, IRF9, IRS2, IRX3, ISY1, ISYNA1, ITFG2, ITGA4, ITGA5, ITGA8, ITGA9, ITGB3, ITGB3BP, ITPR3, ITPRID2, JAM3, JOSD1, JUN, JUND, KALRN, KANSL3, KAT2B, KAT6A, KAT8, KBTBD2, KCNIP1, KCTD1, KDELR2, KDELR3, KDM6B, KIAA0586, KIAA1586, KIF16B, KIF20A, KIF21B, KIF2C, KIFAP3, KITLG, KLF12, KLF3, KLF6, KLHDC10, KLHDC8B, KLHL11, KLHL13, KLHL15, KLHL20, KLHL28, KLHL42, KMT2A, KMT2E, KMT5A, KPNA1, KRABD4, KRT23, KRTAP21-1, LAMA1, LAMA4, LAMB1, LAMTOR5, LAPTM5, LCA5, LCOR, LDAH, LDB1, LDB3, LDLRAD3, LEF1, LETMD1, LGALS1, LGALSL, LGI4, LHFPL2, LHFPL6, LIFR, LIMCH1, LIN28B, LIN52, LIN54, LIN7A, LINS1, LITAF, LIX1L, LMBR1L, LMF1, LNPK, LONP2, LOXL4, LPAR6, LPCAT4, LPL, LRCH1, LRIG3, LRP10, LRP12, LRP2, LRP4, LRRC37B, LRRC41, LRRC4B, LRRC4C, LRRC8C, LRRFIP2, LRRTM1, LSAMP, LSM11, LSM2, LUC7L, LUM, LYST, LZIC, MACROH2A2, MAD2L1, MAGED1, MAGEH1, MAML2, MAML3, MAN2B1, MAN2C1, MANF, MAP2, MAP2K5, MAP3K1, MAP3K11, MAP3K12, MAP3K13, MAP3K3, MAP4K4, MAPK8, MAPRE2, MARK4, MBD6, MBNL1, MBNL2, MBNL3, MCC, MCHR1, MCTS1, MDC1, MDK, MEAF6, MECOM, MED12, MED13, MED13L, MED8, MEF2C, MEGF9, MEIS1, MEIS2, MEIS3, MEMO1, MERTK, METRN, METTL6, METTL9, MEX3B, MGAT1, MGAT5, MGLL, MICAL3, MICU1, MIER3, MINDY1, MINDY2, MKRN2, MLLT11, MLLT6, MLX, MMP14, MMP16, MMP2, MOB1B, MOB3A, MOK, MORC3, MORC4, MOXD1, MPC1, MPPED2, MPRIP, MPZ, MRC2, MRGPRD, MRPS27, MRPS5, MSANTD3-TMEFF1, MSI1, MSI2, MSL1, MSL2, MSN, MSX2, MTCL2, MTFR1L, MTMR2, MTMR3, MTSS2, MUC7, MVB12B, MXD1, MXI1, MXRA8, MYADM, MYBL1, MYCN, MYEOV, MYO7A, MYOF, NAALAD2, NAP1L5, NAPEPLD, NAV1, NAV3, NBL1, NBPF10, NBPF11, NBPF12, NBPF14, NBPF15, NBPF19, NBPF20, NBPF26, NBPF8, NBPF9, NBR1, NCAM1, NCEH1, NCOA3, NCOA6, NCOR2, NDC80, NDEL1, NDNF, NDUFAF2, NEK2, NEK6, NEK7, NELL1, NES, NETO2, NEU1, NF1, NFAT5, NFATC3, NFE2L2, NFIC, NFRKB, NGFR, NHLRC2, NID1, NID2, NIPSNAP2, NKD1, NKIRAS1, NLGN3, NNT, NOL4L, NOS3, NOTCH2, NPC1, NPL, NPR3, NPTX2, NQO1, NR1D1, NR2F1, NR2F2, NR2F6, NRCAM, NRIP1, NRM, NRP1, NRP2, NTAQ1, NTF3, NUDT4, NUF2, NUMA1, OAF, OCRL, ODF2, ODR4, OLFM3, OR7D2, OTOP1, OTUD7B, OXA1L, OXR1, P3H1, PABIR3, PACC1, PAG1, PAK2, PALLD, PALM2AKAP2, PANK4, PAPPA, PARP16, PARVA, PATL1, PAX3, PAX7, PBK, PBX1, PBX3, PCBP4, PCDH12, PCDH17, PCDH18, PCDH7, PCDH9, PCDHB15, PCDHB5, PCDHB6, PCDHB9, PCGF1, PCIF1, PCSK2, PCTP, PDE10A, PDE1C, PDE4D, PDGFRA, PDGFRB, PDRG1, PDYN, PDZRN3, PEAR1, PEG10, PELI2, PEX14, PEX2, PFDN2, PFDN5, PFKM, PGF, PHC3, PHF1, PHF2, PHF21A, PHF6, PHF8, PHIP, PHOX2A, PHTF2, PI15, PI4KA, PIAS1, PIGU, PIGX, PIK3CA, PIK3R1, PIK3R3, PIKFYVE, PIM3, PJA1, PJA2, PKDCC, PKNOX2, PLA2G2F, PLA2G4A, PLAC8, PLAG1, PLAT, PLAU, PLCB2, PLCB4, PLCE1, PLEKHB1, PLIN2, PLK2, PLOD3, PLP1, PLPP3, PLVAP, PLXNA2, PLXNA4, PLXND1, PMP22, POGLUT2, POLDIP3, POLH, POLK, POLR1E, POLR1H, POLR3D, POTEB3, POTEE, POTEF, POTEI, PPA1, PPFIBP1, PPIL3, PPM1D, PPM1K, PPP1R15A, PPP1R15B, PPP1R18, PPP1R9B, PPP2CB, PPP2R2A, PPP3CC, PPP3R1, PRC1, PRDM1, PRDM2, PRELP, PREPL, PREX1, PRICKLE1, PRICKLE2, PRKAB2, PRKAR1A, PRKCA, PRKCE, PRKCSH, PRKD1, PRKN, PRMT2, PROS1, PROX1, PRPF3, PRR3, PRTG, PSRC1, PTCH1, PTCHD4, PTEN, PTGR1, PTGR3, PTH1R, PTN, PTP4A3, PTPN1, PTPN3, PTPRM, PXDC1, PXYLP1, PYGO1, PZP, QPRT, R3HDM2, RAB11FIP2, RAB14, RAB2B, RAB30, RAB3IL1, RACGAP1, RAD51B, RAD52, RAD54L2, RADX, RAI1, RALB, RALGDS, RANGRF, RAP1A, RAP1GDS1, RAP2C, RARA, RARB, RARG, RASA3, RASA4, RASL10A, RBFOX2, RBM18, RBM22, RBM33, RBM5, RBMS2, RBMS3, RBMX2, RBP1, RCBTB2, RCOR1, RCOR2, RCOR3, REC8, REL, RELL1, RELT, REV3L, RFTN2, RFX3, RGL1, RGS10, RGS3, RHBDD2, RHOB, RHOBTB3, RHOJ, RHOU, RILPL1, RIN2, RIN3, RIOK1, RIOK3, RIPOR1, RIT1, RLIM, RNASE1, RNF113A, RNF114, RNF139, RNF14, RNF144A, RNF145, RNF169, RNF180, RNF19A, RNF217, RNF24, RNF40, ROR2, RP9, RPL21, RPL27, RPL9, RPRD1B, RPS6KA3, RREB1, RRM1, RRP8, RTN4RL1, RTTN, RUBCNL, RUFY1, RUFY2, RUSC2, RXRB, RXYLT1, S100B, S1PR1, S1PR2, SAMD8, SASH1, SAT1, SATB1, SBDS, SCAPER, SCARA3, SCARA5, SCLT1, SCMH1, SCML1, SCN1B, SCN4B, SCRN2, SCRN3, SCUBE3, SDC2, SDC3, SDE2, SDK2, SEC22B, SEC24A, SEC24B, SEC24C, SEC31A, SEL1L3, SELENOP, SEMA3C, SEMA3E, SEMA4C, SEMA6D, SENP7, SERINC1, SERPINA3, SERPINA5, SERPINB1, SERPINB9, SERPINE2, SERPINF1, SERTAD2, SESN3, SESTD1, SETD7, SFMBT2, SFSWAP, SGK3, SH3KBP1, SH3PXD2A, SH3RF3, SIDT2, SIK2, SIL1, SIRPA, SIRT2, SKAP2, SKIDA1, SLC10A7, SLC16A4, SLC16A6, SLC25A20, SLC25A36, SLC25A37, SLC30A4, SLC35A1, SLC35D1, SLC35D2, SLC35F1, SLC35F2, SLC44A2, SLC60A2, SLC6A16, SLC7A11, SLFN5, SLIT3, SLITRK1, SLITRK5, SMAD3, SMAD5, SMAGP, SMAP2, SMN1, SMOX, SMPD1, SMTN, SMYD2, SMYD4, SNAI1, SNAI2, SNAP29, SNAPC3, SNRNP48, SNX12, SNX30, SNX32, SOAT1, SOBP, SOCS4, SORCS1, SORCS2, SOS2, SOX10, SOX11, SOX5, SOX9, SP2, SP3, SPATS2, SPEN, SPIRE1, SPON1, SPRED2, SPRY2, SPRYD7, SPSB1, SPSB4, SPTY2D1, SPX, SQLE, SRC, SRGAP2, SRGAP2B, SRGAP2C, SRGAP3, SRPRB, SRSF4, SRSF8, SSBP2, SSBP4, SSH2, SST, SSUH2, ST13, ST3GAL4, ST3GAL6, STARD3NL, STARD8, STARD9, STC2, STK17B, STK24, STK3, STK38, STK40, STRA6, STT3B, STX12, STX5, STXBP1, SUCLG1, SULF2, SULT1C4, SUMF2, SUMO4, SUSD6, SV2A, SVIL, SYNGR1, SYS1, SYT11, TAGLN3, TAMALIN, TANC2, TAPT1, TAS2R46, TBC1D12, TBC1D19, TBC1D25, TBC1D9, TBL1XR1, TBL2, TBX2, TBX3, TCAF1, TCF12, TCHP, TEAD1, TEAD3, TEF, TENT2, TERF2IP, TET2, TFAP2A, TFAP2B, TFAP2C, TFAP2E, TFEC, TFPI, TGFBI, TGFBR3, THBS3, THG1L, THRA, TIAL1, TIAM1, TIE1, TIMM9, TIMP1, TIMP3, TIPARP, TIPRL, TLE3, TLE4, TLR4, TM9SF1, TMC6, TMED4, TMED8, TMEM101, TMEM109, TMEM119, TMEM123, TMEM135, TMEM164, TMEM167B, TMEM168, TMEM182, TMEM192, TMEM204, TMEM209, TMEM214, TMEM231, TMEM263, TMEM31, TMEM38B, TMEM39A, TMEM97, TMEM98, TMIE, TMLHE, TMOD2, TMPRSS4, TMSB15A, TMTC2, TMX4, TNFAIP3, TNFAIP6, TNFRSF10B, TNFRSF10D, TNFRSF11B, TNFRSF19, TNFRSF1A, TNFSF15, TNKS, TNS2, TNS3, TOB1, TOGARAM1, TOM1L2, TOMM20, TPD52L1, TPK1, TPM2, TPM4, TPX2, TRIL, TRIM16, TRIO, TRO, TRPV4, TSC1, TSC22D2, TSC22D3, TSHZ1, TSHZ2, TSPAN14, TSPAN18, TSPYL2, TTC17, TTC23, TTC28, TTC3, TTC33, TTC7B, TUBGCP3, TVP23B, TWIST1, TXNIP, TXNRD1, TYMS, UBE2E1, UBE2E2, UBE2E3, UBE2H, UBE2R2, UBE2T, UBL3, UBQLN4, UHMK1, UNC13C, UNK, UQCC6, UQCRHL, USP2, USP3, USP30, USP4, VASH1, VASN, VAT1, VCAM1, VCPKMT, VEGFC, VEZF1, VGLL4, VIM, VPS13B, VPS26B, VPS37B, VPS54, VSTM4, WASF2, WHAMM, WIPF1, WIPF3, WLS, WNT5A, WNT5B, WSB1, WWTR1, XKR7, XRCC1, XRN1, YAF2, YIPF4, YOD1, YY1AP1, ZBED4, ZBTB10, ZBTB16, ZBTB21, ZBTB33, ZBTB41, ZBTB7C, ZC3H8, ZCCHC24, ZDHHC17, ZEB1, ZEB2, ZFAND2B, ZFAND3, ZFHX3, ZFHX4, ZFP30, ZFP36, ZFP36L1, ZFP36L2, ZFPM2, ZHX1, ZHX3, ZKSCAN1, ZKSCAN8, ZMAT3, ZMIZ1, ZNF148, ZNF184, ZNF226, ZNF25, ZNF266, ZNF276, ZNF280C, ZNF285, ZNF286A, ZNF316, ZNF343, ZNF407, ZNF410, ZNF438, ZNF441, ZNF503, ZNF516, ZNF521, ZNF526, ZNF529, ZNF548, ZNF561, ZNF568, ZNF571, ZNF585A, ZNF609, ZNF624, ZNF627, ZNF654, ZNF699, ZNF70, ZNF703, ZNF704, ZNF709, ZNF740, ZNF746, ZNF75D, ZNF777, ZNF791, ZNF792, ZNF800, ZNF823, ZNF844, ZSCAN9, ZSWIM6, ZZEF1

Column: elife-35786-supp2.xlsx-RA_UNIQUE_VS_ES-CYP26A1
Genes (547): ABCA1, ABCA6, ABCA9, ABCD2, ABHD10, ABL1, ABTB2, ACAP2, ACSL3, ACSS1, ACVRL1, ADAM9, ADAMTS20, ADAMTS3, ADGRB3, ADGRL2, AFAP1, AHCYL1, AHI1, ALOX12, ALS2CL, ALX3, ALX4, ANKDD1A, APAF1, ARCN1, ARHGAP11B, ARHGAP19, ARHGAP20, ARHGAP29, ARHGAP32, ARHGAP5, ARHGEF3, ARID1A, ARL6IP1, ARPC1B, ASB1, ASB3, ATAD1, ATF2, ATF3, ATG12, ATG2B, ATM, ATOH8, ATXN2, BACH1, BAG6, BCL2L13, BCL6B, BDKRB1, BDKRB2, BMPR1B, BNIP1, BRD4, BSDC1, CCDC60, CCDC81, CCDC85C, CCDC88C, CCDC9, CCL2, CD38, CD52, CDC42EP4, CDCA3, CDCA8, CDH18, CDH24, CDK1, CDK17, CDKN1C, CDKN2AIP, CDKN2C, CDKN2D, CEBPD, CENPL, CENPW, CEP44, CEP57L1, CEP97, CEPT1, CERS6, CGA, CHD4, CHD9, CHI3L2, CHIC2, CHRNB4, CHST11, CHST15, CILK1, CIPC, CITED1, CKAP2L, CLCN3, CLEC1A, CLK1, CLK4, CLSTN2, CNEP1R1, CNN3, CNNM4, CNTNAP3B, COBLL1, COL4A2, COPB1, COPS4, CPEB2, CREBRF, CRLF1, CSRNP1, CSRP1, CTDSPL2, CTSK, CUL4B, CWC15, CXorf38, CYFIP1, CYP1A1, CYP24A1, DACT3, DAP3, DDR2, DIXDC1, DNAJB4, DOCK11, DR1, DSCAML1, DTNB, DUSP10, DUSP16, DUSP8, DYRK1A, DYSF, EDN1, EID3, ELF4, ELK3, ELOVL6, EMILIN1, EML3, EML4, EMX2, EPC1, ERG, ESD, ETS2, ETV3, EVA1B, EXT2, EXTL2, EYA3, EZH1, FABP5, FAM107B, FAM174A, FAM204A, FAM78B, FANCB, FAP, FAS, FASN, FBLN2, FBN1, FBXO34, FCGR2A, FKBP14, FLI1, FOXC1, FOXC2, FOXK1, FRMD6, FST, FTL, FUBP1, FZR1, GABRB2, GAD1, GAPVD1, GARRE1, GBE1, GDF15, GDPD5, GH1, GHR, GID4, GIPC3, GJC1, GLIS2, GOLGA2, GON4L, GPC5, GPC6, GPCPD1, GPR52, GPR75-ASB3, GRIA2, GSE1, GTF2F1, GTF2IRD1, GUSB, GXYLT1, GXYLT2, H1-0, H1-10, H1-2, H1-3, HCAR1, HDIP1, HINT3, HIP1, HIVEP1, HLA-E, HMGA2, HMGB2, HPCAL1, HPS4, HSPA13, IER5L, IFT20, IGFBP4, IL10RA, IL16, IL17RD, IMPDH2, INCENP, ING5, INPP5B, IPMK, IRAK2, IRF2BP2, IRF2BPL, ISY1, ITGB3, ITGB3BP, ITPR3, JUN, JUND, KBTBD2, KIF20A, KIF2C, KITLG, KLHDC10, KLHL11, KLHL13, KLHL15, KLHL28, KMT2A, KRT23, LCA5, LCOR, LDB3, LGALSL, LHFPL2, LIFR, LIN28B, LIN7A, LOXL4, LPL, LRP10, LRRC8C, LRRFIP2, LRRTM1, MAD2L1, MAN2C1, MANF, MAP3K3, MAPK8, MAPRE2, MCHR1, MCTS1, MDC1, MDK, MECOM, MED13, MERTK, METTL6, MGAT1, MGAT5, MIER3, MINDY1, MINDY2, MOB1B, MORC4, MPPED2, MRPS27, MRPS5, MSANTD3-TMEFF1, MSL2, MSN, MTMR2, MUC7, MXRA8, MYADM, MYEOV, NBL1, NBR1, NCEH1, NCOA3, NCOR2, NDC80, NDUFAF2, NEK2, NEK7, NELL1, NFAT5, NFE2L2, NHLRC2, NIPSNAP2, NKIRAS1, NR1D1, NR2F6, NUF2, OCRL, ODR4, OTUD7B, PABIR3, PALLD, PALM2AKAP2, PAPPA, PATL1, PBX1, PBX3, PCDH12, PCDHB9, PCSK2, PCTP, PDRG1, PEX14, PEX2, PFDN2, PHF1, PHIP, PHOX2A, PHTF2, PI15, PIK3CA, PIKFYVE, PIM3, PJA2, PLAC8, PLAG1, PLAU, PLCB2, PLCE1, PLEKHB1, PLPP3, PLVAP, POLK, POTEB3, PPIL3, PPM1K, PPP1R15B, PPP2CB, PPP2R2A, PPP3R1, PRC1, PREPL, PRICKLE1, PRKAB2, PRKAR1A, PRPF3, PSRC1, PTGR1, PTH1R, PTP4A3, PXYLP1, RAB11FIP2, RAB2B, RAB3IL1, RACGAP1, RAD51B, RANGRF, RAP1A, RAP2C, RARG, RASL10A, RBM18, RBM33, RBMX2, REC8, REL, RELT, RIOK1, RIOK3, RIT1, RLIM, RNF114, RNF139, RNF14, RNF145, RNF169, RNF217, RREB1, RRM1, RRP8, RTN4RL1, SAMD8, SAT1, SCAPER, SCARA5, SCLT1, SCN1B, SDC2, SDE2, SEC24A, SEC24B, SEL1L3, SELENOP, SEMA3E, SENP7, SERINC1, SERPINA3, SERPINA5, SERPINB1, SERPINE2, SERPINF1, SFSWAP, SGK3, SH3RF3, SLC16A6, SLC25A36, SLC35A1, SLC7A11, SMAD5, SMYD4, SNRNP48, SOCS4, SORCS2, SP3, SPATS2, SPEN, SPIRE1, SPRY2, SPRYD7, SPSB1, SPTY2D1, SPX, SQLE, SRSF4, ST13, STARD8, STC2, STK17B, STK24, STK3, STT3B, SULF2, SUMF2, SUMO4, SV2A, TAPT1, TAS2R46, TBL1XR1, TCF12, TEAD1, TEAD3, TENT2, TFAP2E, TFEC, TFPI, TGFBI, TIAL1, TIE1, TIMM9, TIPRL, TLE4, TLR4, TMC6, TMED8, TMEM119, TMEM135, TMEM167B, TMEM192, TMEM204, TMIE, TMPRSS4, TMSB15A, TMX4, TNFAIP6, TNFRSF11B, TNFRSF1A, TNFSF15, TNKS, TOMM20, TPD52L1, TPK1, TPM4, TPX2, TSC1, TSC22D3, TTC33, TUBGCP3, TVP23B, TXNRD1, UBE2E1, UBE2E2, UBE2H, UBE2T, UHMK1, UNC13C, UQCRHL, USP2, VASN, VAT1, VCAM1, VCPKMT, VEGFC, WASF2, WHAMM, WIPF1, WIPF3, WNT5B, XRN1, YIPF4, YOD1, YY1AP1, ZBTB21, ZBTB33, ZBTB41, ZDHHC17, ZFP36L2, ZFPM2, ZKSCAN8, ZNF226, ZNF280C, ZNF285, ZNF441, ZNF529, ZNF561, ZNF568, ZNF571, ZNF585A, ZNF609, ZNF627, ZNF654, ZNF699, ZNF709, ZNF740, ZNF746, ZNF791, ZNF792, ZNF823, ZNF844, ZSCAN9, ZZEF1
